Paper: PMC13752862
Gene lists read by software from the paper's tables and supplementary files (Rummagene). Names were converted to human gene symbols, whatever the organism studied; row order is not kept.

Column: v1.xml-TABLE_1-Gene; Table2.xlsx-Data-gene_name; Table3.xlsx-Data-gene_name; Table9.xlsx-Assay_coverage-gene; Table9.xlsx-Targeted_DE_results-gene; and 19 more
Genes (6): A3GALT2, FGF5, ITIH4, PRKCI, UMOD, WIPF3

Column: Table6.xlsx-Data-gene_id_base; Table6.xlsx-Data-gene_name; Table10.xlsx-coloc_prior_sensitivity-gene_id_base; Table10.xlsx-coloc_prior_sensitivity-gene_name; Table10.xlsx-coloc_window_sensitivity-gene_id_base; and 3 more
Genes (15): A3GALT2, ASAH2B, CDK10, FAM47E, HLA-DRB1, ITIH4, IZUMO1, MAN2C1, PGAP3, PRKCI, RPP25, SMDT1, STYXL1, THBS3, WIPF3

Column: Table4.xlsx-Data-lead_gene_id; Table4.xlsx-Data-lead_gene_name
Genes (12): AMIGO1, ARL1, CACNB3, DHFR, EARS2, FGF5, JPT2, NDUFA12, PRPF6, SIRAL2, SLC34A2, UMOD
